Paper: PMC12128973
Source: Rummagene, which extracts columns of genes from supplementary tables. Genes are given as human symbols even where the study used another organism, and not in the table's order.

Column: jciinsight-10-184444-s149.pdf-6-Unnamed_0
Genes (6): ACTA2, KLF4, METTL14, METTL3, SERPINE1, STAT1

Column: jciinsight-10-184444-s149.pdf-8-Antibody
Genes (10): ACTA1, KLF4, METTL14, METTL3, MYH10, MYH11, SERPINE1, SPP1, STAT1, TAGLN
